Paper: PMC9794314
Source: Rummagene, which extracts columns of genes from supplementary tables. Genes are given as human symbols even where the study used another organism, and not in the table's order.

Column: medi-101-e32399.nxml--Gene
Caption: The series matrix file (GSE18658**2**)  Correlation analysis of m6A regulatorsYTHDC1HNRNPA2B1YTHDF1FTOLRPPRCYTHDC2YTHDF3
Genes (14): CBLL1, YTHDF1, WTAP, RBM15B, ZC3H13, VIRMA, YTHDF2, METTL3, YTHDC2, YTHDC1, METTL16, YTHDF3, METTL14, RBM15

Column: medi-101-e32399.nxml--Gene_1
Caption: The series matrix file (GSE18658**2**)  Correlation analysis of m6A regulatorsYTHDC1HNRNPA2B1YTHDF1FTOLRPPRCYTHDC2YTHDF3
Genes (14): ELAVL1, IGFBP3, IGF2BP1, FMR1, HNRNPC, ALKBH5, FTO, HNRNPA2B1, RBMX, IGFBP1, LRPPRC, IGFBP2, IGF2BP2, IGF2BP3

Column: medi-101-e32399.nxml--Gene1
Caption: The series matrix file (GSE18658**2**)  Correlation analysis of m6A regulatorsYTHDC1HNRNPA2B1YTHDF1FTOLRPPRCYTHDC2YTHDF3
Genes (7): YTHDC1, LRPPRC, YTHDF1, YTHDC2, YTHDF3, FTO, HNRNPA2B1
